Paper: PMC11949918
Source: Rummagene, which extracts columns of genes from supplementary tables. Genes are given as human symbols even where the study used another organism, and not in the table's order.

Column: fphar-16-1566965.nxml-TABLE_1-Gene
Genes (19): ACE, BCL2, BCL2L1, CASP3, CCND1, CTSB, EGFR, ESR1, GSK3B, HIF1A, IL10, JAK2, MAPK14, MMP9, MTOR, PPARG, PTGS2, STAT3, TLR4
